Paper: PMC2709155
Gene lists read by software from the paper's tables and supplementary files (Rummagene). Names were converted to human gene symbols, whatever the organism studied; row order is not kept.

Column: 1471-2164-10-263-S1.xls-Sheet1-Unnamed_2
Caption: Using the strategy shown in Figure **1**  Additional file 1X. tropicalis GPCRs  Click here for file
Genes (247): HTR1A, MCHR1, P2RY4, GPR156, GCGR, GPR19, GPR75, GRM5, OR2B6, MAS1, CNR2, OPN4, GPR87, AVPR2, RXFP3, HRH2, P2RY6, OR6F1, CXCR3, OR5B12, ACKR5, GRM8, P2RY13, OPN5, GPR12, GPRC5B, PTH2R, GPR142, HTR4, CELSR3, OR8H1, LPAR5, CHRM5, P2RY14, NPY2R, CMKLR1, PTGER2, QRFPR, ADGRF3, CXCR5, FPR1, FPR3, GPR146, OR7A5, MTNR1A, OR6N2, GPR151, ADGRB2, CCR5, LHCGR, GPR25, OPHN1, TBXA2R, FZD6, OR1J2, BRS3, GPRC5A, P2RY12, P2RY8, MCHR2, GRM1, OR5AP2, OPN3, GLP2R, CXCR6, P2RY1, CMKLR2, ADRA1B, OR5AR1, OR1F1, GPR179, CELSR2, OR5I1, PTGIR, OPRD1, AGTR2, CNR1, OR5V1, DRD5, NPFFR2, GPR65, OR5B21, FZD2, ADORA1, GPR176, UTS2R, CCR9, VIPR1, EDNRB, ADGRD2, ADGRB3, GPR139, ADGRL1, OR10A7, OR8S1, HCRTR2, NPY5R, GPR174, FZD1, NPFFR1, RHO, CCR1, PTGER4, FZD8, NMUR2, GPR34, OR1L1, HTR7, GPR39, GRM7, FZD4, P2RY10, HTR2A, GPR119, CHRM2, GIPR, HTR1B, PTGDR2, OR2T27, VIPR2, GALR3, CRHR1, CXCR4, GPR88, OR1L6, GPR83, CALCRL, RXFP1, PTGFR, GLP1R, ADRA1D, GPR84, GPR162, ADGRG2, FZD9, GPR61, OR11A1, OR13C2, FZD10, HTR5A, SSTR2, GPR68, OR12D2, ADGRG6, OR6M1, MTNR1B, C5AR1, RGR, GPR171, OPRM1, OR56A1, GPR149, GPRC5C, GRM4, CHRM4, SSTR4, OR6S1, CALCR, SOX3, CRHR2, TACR1, DRD4, PTGER3, PTH1R, GHSR, GPR161, GALR2, FZD3, GPR135, OR2W1, HRH3, CELSR1, GPR22, GABBR1, GPR153, GPR33, ADGRA3, ADGRG1, ADGRG4, GPR4, LPAR6, FFAR3, HTR1F, HTR6, ADGRF4, GPR107, ADGRV1, OR5F1, DRD1, SSTR1, HTR2C, CHRM3, FZD5, C3AR1, SSTR3, GPR55, GRM2, HTR2B, TAAR1, KISS1R, GNRHR, OXTR, GPR26, DRD2, GPR20, CCKAR, PROK2, GPR45, CCR3, GRM3, PTAFR, GPR158, FFAR4, NMUR1, HRH1, SMO, CYSLTR1, GPR148, CCR7, ADORA3, ADGRL2, NPY4R, ADGRF5, OPRK1, FZD7, HTR1E, OR6C68, TSHR, AVPR1A, ADRB2, TACR3, EDNRA, BDKRB2, ADRA2C, GABBR2, ADGRB1, AGTR1, P2RY2, ADRA1A, ADGRA2, MRGPRD, GPR150, GPR35, HTR1D, SSTR5, GHRH, GPR141
